Paper: PMC12685419
Gene lists read by software from the paper's tables and supplementary files (Rummagene). Names were converted to human gene symbols, whatever the organism studied; row order is not kept.

Column: PEDI2025-4035026.nxml-Table_2-Gene
Genes (7): CEL, PDX1, INS, KCNJ11, HNF1B, GCK, HNF1A
